Paper: PMC3079719 (part 1 of 3)
Gene lists read by software from the paper's tables and supplementary files (Rummagene). Names were converted to human gene symbols, whatever the organism studied; row order is not kept.

Column: pone.0018516.s001.xls-Hepatitis_C-Protein1
Caption: of BCLC stage C HCC was constructed by 1277 nodes and 2378 edges (Supplementary **Data S1**)  Disease-related biological networks in each stage of HCV induced hepatocarcinogenesis.(XLS)  Click here for additional data file
Genes (473): ABCD3, ADAMTS1, ADRA1A, AFDN, AGAP1, AGO1, AKAP10, AKAP11, AKAP13, ALCAM, ALPL, AMBP, ANGPTL1, ANK3, ANKRD11, AP1S1, APH1A, APLP2, APOA4, APOE, APOH, APP, AQP1, ARG1, ARID2, ARMCX2, ASCL1, ATF3, ATF7, ATF7IP, ATOX1, ATP5IF1, ATP6V1A, AURKA, AXL, B4GALT1, BACE2, BAG5, BAX, BCL2L11, BHLHE40, BHMT, BMP8B, BRD7, BRK1, BTK, C5AR1, CALCOCO2, CANX, CASP1, CASP2, CASP4, CAV1, CBX1, CCDC91, CCL19, CCL2, CCL5, CCNA2, CCNB1, CCR2, CD2, CD247, CD40, CD47, CD48, CD74, CD86, CDC14B, CDC42BPA, CDK5, CDKN3, CEBPA, CEBPD, CEPT1, CETP, CFD, CFHR4, CFLAR, CGA, CHI3L1, CKS2, CNDP1, CNOT4, CNOT7, COIL, CORO1A, CPNE2, CRP, CSNK1A1, CTBP1, CTNNA1, CTNNB1, CTSC, CTTN, CXCL10, CXCL13, CXCL2, CXCL8, DBP, DDX24, DDX3X, DFFB, DGKZ, DHX9, DLG1, DLGAP4, DMD, DNAJC7, DPP4, DUSP1, DUT, EED, EFNB2, EGFR, EGR1, EID2, ENAH, EPAS1, EPCAM, EPOR, ERBB3, ETS2, ETV6, EXOSC3, EXOSC4, EZR, F11, F11R, F2RL2, F5, FAS, FCER1A, FEZ1, FEZ2, FGA, FGF13, FGF21, FGFR1, FN1, FNBP1, FOLR1, FOS, FOSB, FOSL2, FOXO1, FOXP1, FYB1, FYN, GADD45B, GADD45G, GART, GATM, GBP1, GBP5, GDF15, GLS2, GMPR, GNG11, GOLGA2, GPLD1, GPSM2, GRB10, GRK5, GSN, GSPT1, GSTA4, GSTM1, GSTM2, GSTT2, GTF2I, GZMA, GZMB, H2AX, H2BC21, HBB, HBD, HBEGF, HDAC4, HDLBP, HERC5, HFE, HGF, HIPK2, HIPK3, HLA-A, HLA-B, HLA-F, HMGN1, HRAS, HSD17B14, HSP90AB1, HSP90B1, HSPD1, HTR4, IER3, IFIT1, IFIT2, IFIT3, IFITM1, IFNGR1, IFRD1, IFT54, IGF2, IGFBP7, IKZF1, IL1B, IL23A, IL27RA, IL6R, IL6ST, IL7R, ILF3, IMMT, ING2, ITCH, ITGAL, ITGB2, ITGB3BP, ITGB5, ITLN1, IVD, JADE1, JAG1, JAK2, JUN, JUNB, JUND, KCNJ10, KCNJ16, KCNN2, KIF13A, KIF3B, KLF12, KLF13, KLF4, KLF6, KPNA6, KPNB1, LAMA4, LCK, LDLR, LEF1, LEPR, LGALS3BP, LHX2, LMO2, LPA, LRG1, LRPPRC, LTB, MACF1, MAD2L1, MAFF, MAGI1, MAP2, MAP3K13, MAPKAPK5, MARCHF2, MBP, MCL1, MCM5, MED1, MED18, MED25, MET, MKNK2, MLLT10, MS4A1, MTMR9, MTUS1, MVB12A, MX1, MYC, MYCBP, NCK1, NCOA2, NDC80, NEDD9, NF1, NFAT5, NFIL3, NHEJ1, NME1, NMNAT1, NOL3, NR1D2, NR2F2, NR4A1, NR4A2, NR5A2, NRDC, NRIP1, NUP58, NUP62, PAH, PAK1, PBK, PCBP2, PCSK6, PDCD6, PDGFA, PDLIM5, PGF, PHLDA1, PIK3R1, PLA2G2A, PLAUR, PLD1, PLG, PNISR, PNN, POLR1B, PPID, PRC1, PRKAB1, PRKAB2, PRKAR1A, PRKCB, PRKCD, PRKCH, PRKCZ, PRKD2, PROX1, PRSS8, PSMB4, PSMB7, PSMB8, PSMB9, PSMC3IP, PSPH, PTEN, PTGS1, PTGS2, PTP4A1, PTPN11, PTPRC, PTPRK, PURA, PYCARD, QKI, RAB11FIP4, RAB34, RAC1, RAC2, RACGAP1, RALGAPA1, RANBP2, RAPGEF2, RASGRP1, RBP4, RGS2, RIT1, RORA, RP9, RPL14, RPLP2, RPS27, RPS6KC1, RRAGC, RUNX1T1, RUNX2, RYBP, S100A12, S100A4, S100A8, S100P, SAP30L, SCARB2, SEC24D, SEC61A1, SEMA4D, SERPINB9, SERPINE1, SF1, SF3B1, SFPQ, SGK1, SH2D1A, SH3KBP1, SKAP2, SLAMF7, SLC16A10, SLC1A2, SLC24A1, SLC8A1, SMAD1, SMAD4, SMAD5, SNRPN, SOCS2, SOCS3, SOD2, SORBS2, SOX4, SOX5, SOX6, SOX9, SPAG9, SPHK2, SPOP, SPP1, SPTBN1, SRGN, SRSF4, SSX2IP, ST6GAL1, STAT1, STAT3, STK35, STK4, STMN1, SYK, SYN1, SYNJ2BP, TACC1, TAF5, TAF8, TAP1, TAP2, TASOR2, TBL1X, TBL1XR1, TCEA2, TCF12, TCF21, TCF3, TCF7L2, TDRD7, TF, TFEC, TFG, TFRC, TGM2, THBS1, THRB, TICAM2, TJP2, TLR1, TLR3, TM2D1, TNFSF10, TNFSF13B, TOPORS, TP53, TP53INP1, TRAF3, TRAF3IP3, TRIM21, TRIM32, TRIP12, TTC3, TYMS, UBD, UBE2D2, UBE2I, UBE4B, UGCG, UPF3B, USP16, VEGFA, VHL, WASF2, WASL, YTHDC1, YWHAB, YY1, ZBED1, ZBTB16, ZFAND5, ZHX1, ZMYM2, ZNF397

Column: pone.0018516.s001.xls-Hepatitis_C-Protein2
Genes (467): ABCD3, ACTR2, AFDN, AGAP1, AGPAT3, AKAP9, ALB, ALCAM, AMBP, ANGPTL1, ANKRD11, AP1S1, APLP2, APOA4, APOB, APOE, APOH, APP, AQP1, ARG2, ARHGEF7, ARMCX2, ASCL1, ATF3, ATF7IP, ATOX1, ATP1B1, ATP5IF1, ATP6V1A, AURKA, AVPR1A, AXL, B4GALT1, BACE2, BACH1, BAG5, BAX, BCL2L11, BHLHE40, BHMT, BMP8B, BRD7, BTK, C5AR1, CALCOCO2, CALD1, CANX, CASP1, CASP2, CASP4, CAV1, CBX1, CCDC91, CCL19, CCL2, CCL21, CCL5, CCN1, CCNA2, CCNB1, CCNG2, CCR2, CCSER2, CD2, CD247, CD40, CD48, CD58, CD74, CD86, CDC42BPA, CDK5, CDKN1C, CDKN3, CEBPA, CEPT1, CETP, CFD, CFHR4, CFLAR, CGA, CHD2, CHI3L1, CKS2, CLCN5, CNDP1, COIL, COL1A1, CPNE2, CRP, CSNK1A1, CTBP1, CTNNA1, CTNNB1, CTSC, CTTN, CXCL10, CXCL11, CXCL2, CXCL8, CXCL9, CYP11A1, CYP1A1, CYP7A1, DDX17, DDX24, DFFB, DGKZ, DHX36, DHX9, DICER1, DLG1, DMD, DNAJC7, DPP4, DUSP1, DUT, EED, EFNB2, EGFR, EGR1, ENAH, EPCAM, EPOR, ERBB3, ERG28, ETS2, ETV6, EXOSC4, EZR, F11, F11R, F2RL1, F5, FAS, FCER1A, FCER1G, FEZ1, FGA, FGF13, FGFR1, FN1, FNBP1, FOS, FOSB, FOXP1, FOXP2, FRMD4A, FST, FYB1, FYN, FZD7, GADD45B, GADD45G, GART, GATM, GBP1, GBP5, GDF15, GM2A, GMPR, GOLGA4, GPSM2, GRB10, GRK5, GSPT1, GSTA4, GSTM1, GSTM2, GSTT2, GTF2I, GZMA, GZMB, H2AX, H2BC21, HBB, HBD, HBEGF, HDAC4, HGF, HIPK2, HIPK3, HLA-A, HLA-B, HLA-C, HLA-DPA1, HLA-DQA1, HLA-DQB1, HLA-F, HMGN1, HNRNPM, HOOK1, HPR, HRAS, HSD17B14, HSP90AB1, HSP90B1, HSPA4, HSPD1, HTR4, IFI6, IFIT2, IFIT3, IFITM1, IFNGR1, IGFBP1, IGFBP5, IL1B, IL23A, IL6R, IL6ST, IL7, IMMT, ISG15, ITCH, ITGAL, ITGB2, ITGB3BP, ITGB5, ITLN1, IVD, JAK2, JMJD1C, JUN, JUNB, JUND, KANSL1, KCNJ2, KCNN2, KLB, KLF6, KPNB1, KRT7, LCK, LDLR, LEF1, LEPR, LGALS3, LGALS3BP, LMO4, LPA, LRPPRC, LTB, MACROH2A1, MAD2L1, MAFF, MAGI1, MAP2, MAP3K13, MAP3K8, MARCKS, MBP, MCL1, MED1, MED18, MET, MEX3D, MKNK2, MLLT10, MS4A1, MTMR9, MTUS1, MX1, MYC, MYO6, NCK1, NCOA2, NDC80, NEDD4L, NEDD9, NEK1, NF1, NFAT5, NFIL3, NHEJ1, NHERF2, NME1, NMNAT1, NOL3, NR4A1, NR5A2, NRG1, NRIP1, NUB1, NUP62, OGA, PAH, PAK1, PBK, PCBP2, PCNX1, PCSK6, PDCD6, PDGFA, PGF, PHC1, PHLDA1, PIGR, PIK3C2A, PIK3R1, PLA2G2A, PLAUR, PLD1, PLG, PNN, POLR1B, POU2AF1, PPP2R5C, PRKAA1, PRKAR1A, PRKCB, PRKCD, PRKCZ, PRKD2, PROX1, PSEN2, PSMB7, PSMB8, PSMC3IP, PSPH, PTEN, PTGS1, PTGS2, PTP4A1, PTPN1, PTPN11, PTPRC, PTPRK, PYCARD, QKI, RAB11FIP4, RAB2A, RAB3GAP2, RABGAP1L, RAC1, RACGAP1, RAD1, RALBP1, RANBP2, RAP2B, RBP4, REV3L, RGS2, RIF1, RIT1, RLIM, RORA, RPLP2, RPS27, RPS27L, RPS6KC1, RRAGC, RRBP1, RRM2, RTN1, RUNX1T1, RUNX2, RUNX3, RWDD2B, S100A12, S100A4, S100A8, S100P, SART3, SBF2, SCAF11, SCARA5, SEC61A1, SELE, SEMA4D, SEMA6A, SEPTIN6, SERF2, SERPINB9, SERPINE1, SF3B1, SFPQ, SH2D1A, SH3BGRL3, SH3KBP1, SKAP2, SLAMF7, SLC16A10, SLC1A2, SLC24A1, SMAD1, SMAD4, SMARCA4, SMARCE1, SMC3, SOCS2, SOD2, SORBS2, SOX5, SOX6, SPAG9, SPG21, SPOP, SRRM2, SRSF7, SSX2IP, ST6GAL1, STAT1, STAT3, STK35, STK4, STMN1, SYK, SYN1, TACC1, TAF15, TAF5, TAP1, TAP2, TASOR2, TBL1X, TBL1XR1, TCF3, TCF7L2, TEF, TF, TFEC, TFG, TFRC, TGM2, THBS1, THRB, TICAM2, TJP2, TK1, TLR3, TNFRSF17, TNFSF10, TNFSF13B, TOP2A, TOPORS, TP53, TRAF3, TRIM21, TRIM32, TRIP12, TUBG1, TYMS, U2AF1, UBE2B, UBE2D2, UBE2H, UBE2I, UPF3B, USP34, VEGFA, VHL, WASF2, WASL, WIPF2, WWC1, YWHAB, YY1, ZBTB16, ZBTB21, ZCCHC2, ZFAND5, ZFP36, ZHX1, ZNF397, ZNF638, ZWINT

Column: pone.0018516.s001.xls-Cirrhosis-Protein1
Genes (142): ANXA2, AQP1, ASCL1, BACE2, BCHE, BCL2, CASP1, CCL19, CCL20, CCL21, CCL5, CD2, CD44, CD69, CD74, CDC42EP3, CFHR4, CFTR, CHI3L1, CNDP1, COL1A1, COL1A2, COL4A1, COL4A2, CRP, CRYBB2, CSTA, CTSC, CXCL10, CXCL8, CXCR4, DEFB1, DLL1, EPCAM, EPHA3, ESR1, ETV6, EZR, F11, FAP, FBLN5, FCER1A, FHL2, FLI1, FOXF1, GNMT, GPX2, GSTM1, GSTM2, GZMA, HGD, HGF, HIPK2, HLA-A, HLA-B, HLA-DMA, HLA-DRA, HLA-DRB1, HLA-F, HLA-G, HOMER1, HSD17B14, HSPB8, ID3, ID4, IFI16, IFIT1, IFIT2, IFIT3, IFITM1, IGFBP7, IL23A, ITCH, ITK, IVD, JAG1, JCHAIN, KCNN2, LCK, LCP2, LDHB, LEF1, LEPR, LGALS3BP, LOXL1, LUM, MAFF, MAP2, MID1, MMP2, MMP7, MX1, MX2, NEDD9, NFASC, NTS, PDGFA, PDGFRA, PDK4, PLA2G2A, PLAT, PSPH, PTPRC, RNASE1, RUNX2, S100A12, S100A6, S100A8, S100P, SDCBP2, SERPINE1, SIGIRR, SLAMF7, SLC12A2, SLC1A2, SLC31A1, SLIT2, SOD2, SOX4, SOX5, SPINT2, SPP1, ST8SIA4, STAT1, STK39, TAP1, TAP2, TAX1BP3, TESC, TFRC, THBS1, THBS2, TIMP1, TIMP2, TNFRSF10A, TRAF5, TRIM31, TRPM4, TSC22D3, VCAN, VIM, VWF

Column: pone.0018516.s001.xls-Cirrhosis-Protein2
Genes (138): AQP1, ASCL1, BACE2, BCHE, BCL2, CASP1, CCL19, CCL21, CCL5, CCR7, CD2, CD44, CD69, CD74, CDC42EP3, CFHR4, CFTR, CHI3L1, CNDP1, COL1A1, COL1A2, COL4A1, COL4A2, COL5A1, COL6A3, CPE, CRP, CRYBB2, CSTA, CTSC, CXCL10, CXCL8, CXCR4, DLL1, EPCAM, EPHA3, ESR1, ETV6, EZR, F11, FAP, FBLN5, FCER1A, FHL2, GLS, GNMT, GPX2, GRK3, GSTM1, GSTM2, GZMA, HGD, HGF, HGFAC, HIPK2, HLA-A, HLA-B, HLA-C, HLA-DMA, HLA-DPA1, HLA-DQA1, HLA-DQB1, HLA-DRA, HLA-F, HLA-G, HOMER1, HPR, HSD17B14, HSPB8, ID3, IFI6, IFIT2, IFIT3, IFITM1, IL18, IL23A, ISG15, ITCH, ITK, IVD, KCNN2, LCK, LDHB, LEF1, LEPR, LGALS3, LGALS3BP, LPA, MAFF, MAP2, MID1, MMP2, MX1, MX2, NEDD9, NFASC, PDGFA, PDGFRA, PDK4, PIGR, PLA2G2A, PLAT, PSPH, PTPRC, PZP, RNASE1, RUNX2, S100A12, S100A6, S100A8, S100P, SDCBP2, SERPINE1, SH3YL1, SIGIRR, SLAMF7, SLC12A2, SLC1A2, SLC31A1, SLIT2, SOD2, SOX5, SPP1, ST8SIA4, STAT1, TAP1, TESC, TFRC, THBS1, THBS2, TNFRSF10A, TRAF5, TRIM31, TRPM4, TSC22D3, VCAN, VIM, VWF

Column: pone.0018516.s001.xls-BCLC_stage_0_HCC-Protein1
Genes (750): ABAT, ABCD3, ABI2, ACAT2, ACLY, ACP1, ACTB, ADRA1A, ADSS1, AFDN, AGA, AGFG1, AGO2, AHSG, AKAP13, AKAP9, AKT2, ALAD, ALB, ALDOB, ANAPC5, ANGPT1, ANGPTL1, ANK3, ANKRD11, ANP32A, ANTXR1, AP1S1, AP2A1, APLP2, APOA4, APOH, AQP1, ARF1, ARF4, ARHGAP21, ARID1B, ARID2, ARL8B, ARNT, ASAP1, ASCL1, ASPA, ASS1, ATF3, ATF6, ATF7IP, ATG10, ATG5, ATL2, ATP5MC3, ATP6V1A, ATR, ATXN1, ATXN3, AURKA, AZGP1, B2M, B4GALT1, BACE2, BCHE, BCL11B, BCL2L1, BCL2L10, BCL2L11, BCL3, BCL6, BCOR, BGN, BHLHE40, BICD2, BNIP3, BPTF, C1S, C7, C8A, C8B, CA2, CAB39, CACYBP, CADM1, CALD1, CALM1, CAMK2D, CAPN2, CARD8, CASP1, CASP4, CASP8, CAT, CBFA2T2, CBL, CBLB, CBX3, CCL19, CCL21, CCL5, CCNA2, CCNB1, CCNB2, CCND1, CCT2, CD2, CD36, CD44, CD46, CD47, CD69, CD74, CD8A, CDC42, CDC42BPA, CDC5L, CDH1, CDH11, CDK2, CDK6, CDKN2A, CDKN2C, CDKN3, CEBPD, CELF1, CENPF, CETP, CFLAR, CFTR, CGN, CHD4, CHD9, CHI3L1, CHN2, CIDEB, CITED2, CKAP4, CLDN1, CLEC4G, CLEC4M, CLIC4, CLK4, CLU, CNDP1, CNOT7, COIL, COL12A1, COL14A1, COL1A1, COL1A2, COL4A1, COL4A2, COL5A3, COL6A2, COP1, COPS8, CPM, CPN1, CPSF1, CRADD, CREM, CRK, CRKL, CRP, CSNK1A1, CSTA, CTH, CTNNA1, CTNNAL1, CTNNB1, CTSA, CTSB, CTSC, CUL5, CXCL10, CXCL12, CXCL13, CXCL2, CXCL8, CXCR2, CXCR4, CYCS, DAAM1, DAB2, DACH1, DAZAP2, DBH, DCLRE1C, DCN, DCTD, DCUN1D1, DDX24, DDX39A, DDX3Y, DGKZ, DLAT, DLD, DLG1, DLGAP4, DOCK9, DPT, DTNA, DUSP1, DUSP3, DUT, DVL3, E2F3, EBAG9, EBF1, EEA1, EFEMP1, EFNB2, EGFR, EGR1, EIF4E, EIF4EBP2, EIF4G3, EIF5, EIF5A, EIF5B, ENAH, ENPEP, EP300, EPAS1, EPB41L2, EPHA3, EPHA4, EPOR, ERBB3, ESR1, ETS1, ETS2, EXOSC4, EXOSC6, EZH2, EZR, F11, F13A1, F2RL1, F5, FAS, FBN1, FBP1, FBXL3, FBXO7, FBXO9, FBXW11, FCGR2B, FCN1, FCN2, FCN3, FDX1, FEZ1, FGF13, FGFR1, FKBP1A, FLAD1, FLI1, FMNL2, FN1, FNBP4, FNTA, FNTB, FOS, FOSB, FOXO1, FOXP1, FUS, FYN, GADD45B, GALNT1, GAPDH, GART, GATA4, GATM, GBP1, GCHFR, GDI2, GEM, GGA2, GHR, GLMN, GLRX3, GLUD1, GLUD2, GLUL, GNA13, GNAI3, GNAO1, GNAS, GNMT, GOLGA2, GOPC, GOSR2, GPC3, GPHN, GPLD1, GPX2, GRB10, GRK5, GSN, GSPT1, GSR, GSTM1, GSTM2, GSTM3, GSTM4, GSTZ1, GTF2I, GZMA, H2AX, HABP2, HBA1, HBA2, HBB, HBD, HBE1, HBG2, HEY1, HGD, HGF, HGS, HIBADH, HIPK3, HLA-A, HLA-B, HLA-C, HLA-DMA, HLA-F, HMMR, HMOX1, HNRNPL, HOMER1, HSD17B14, HSP90AB1, HSPA4, HSPD1, HTRA1, ICAM1, ID4, IFI27, IFNAR1, IFNGR1, IGF1, IGF2, IGFALS, IGFBP3, IGFBP7, IL1B, IL1RAP, IL23A, IL6R, IL6ST, IL7R, ILF3, INHBE, INSR, IQGAP1, ITCH, ITGAL, ITGAV, ITGB2, ITK, ITLN1, ITPKB, JAG1, JAK1, KCNN2, KHDRBS1, KHK, KIF5B, KLF11, KLF13, KLF6, KLHL20, KLRK1, KMT2A, KPNA1, KPNA2, KPNB1, KRAS, LCK, LCN2, LEF1, LEPR, LGALS3BP, LIMK2, LIPC, LMNA, LRG1, LUM, LYST, MAD2L1, MAD2L2, MAFF, MAOA, MAP1B, MAP2, MAP2K1, MAP3K11, MAP3K13, MAPK1, MAPK14, MAPK1IP1L, MAPK8IP3, MAPKAPK2, MARCHF5, MARCKS, MAX, MAZ, MBL2, MCAM, MCL1, MCM4, MDH1, MDK, MDM4, MED21, MED25, MEF2C, MEP1B, MET, MGST1, MICAL1, MID1, MINK1, MKNK1, MLH3, MLLT10, MMP2, MMP9, MMRN1, MS4A1, MSN, MTUS1, MUC20, MX1, MXD1, NADK, NBN, NCOA2, NCOA3, NCOR1, NDC80, NDFIP2, NDRG1, NECTIN2, NECTIN3, NEK2, NEK6, NFASC, NFAT5, NFIC, NOL3, NPHP3, NR1H4, NR1I3, NR2F2, NR5A2, NRBF2, NSD1, NT5E, NUDT21, NUMB, NUP153, OAT, P4HB, PACSIN2, PAFAH1B1, PALLD, PAPOLA, PBLD, PCBD1, PCBP2, PCSK5, PCSK6, PDCD2, PDCD4, PDCD6, PDE1A, PDGFA, PDGFRA, PDIA3, PDK4, PDLIM5, PEA15, PECAM1, PEX13, PFN2, PGF, PGGT1B, PGK1, PHLDA1, PHYKPL, PKP2, PLA2G2A, PLA2G4C, PLAGL1, PLAT, PLD1, PLG, PLXNA1, POLR2E, PON1, PPARA, PPFIBP1, PPID, PPM1A, PPP1R12A, PPP1R14A, PPP2R1B, PPP2R5C, PPRC1, PRC1, PRDX4, PRKAB2, PRKAG2, PRKAR1A, PRKAR2B, PRKD2, PRKDC, PRNP, PRP4K, PRPF40A, PRPS1, PRSS23, PSAP, PSEN1, PSMA3, PSMB7, PSMD7, PSME3, PSPH, PTGS2, PTK2, PTMA, PTN, PTP4A1, PTPRC, PTPRF, PTS, PZP, RAB11FIP3, RAB14, RAB27A, RAB5A, RAB6A, RAB8B, RACGAP1, RACK1, RALBP1, RALGDS, RANBP9, RAP2A, RAPGEF2, RAPGEF5, RASGRP1, RASSF5, RBM7, RDH5, RDX, RECQL, RELN, RGS5, RHOA, RIOX2, RIT1, RNF130, RPA3, RPS6KA2, RRAGC, RRAS2, RRM1, RUNX1T1, RUNX2, S100A10, S100A12, S100A6, S100A8, S100A9, S100P, SAV1, SCAF11, SCAMP1, SCARB2, SCRIB, SEC61A1, SENP2, SEPTIN11, SEPTIN7, SEPTIN9, SERPINE1, SERPINE2, SF1, SFPQ, SGO2, SH3KBP1, SH3RF1, SHBG, SHC1, SHMT1, SIRT2, SKIL, SKP1, SKP2, SLC12A2, SLC16A10, SLC1A2, SLC4A4, SLC8A1, SMAD4, SMAD5, SMARCA2, SMARCA4, SMC3, SMURF2, SNAP23, SNTB1, SNTB2, SNX4, SOCS2, SOCS3, SOCS6, SOD2, SOS1, SOX13, SOX4, SOX6, SOX9, SPAG9, SPARC, SPEN, SPP1, SPTAN1, SPTBN1, SQSTM1, SREBF1, SRPK2, SRSF1, SRSF11, SRSF3, SRSF4, SS18, ST6GAL1, ST8SIA4, STAT1, STAT2, STAT5B, STK4, STOM, STRAP, STX16, SULT1E1, SULT2A1, SYNC, SYNJ2, SYT9, SYTL3, SYTL4, TAB2, TACC1, TAF15, TANC1, TAP1, TAP2, TAPBP, TASOR2, TBL1X, TBL1XR1, TCERG1, TCF4, TCF7L2, TEAD1, TERF1, TF, TFB2M, TFG, TFPI2, TFRC, TGFA, TGFB1, TGFB1I1, TGFBR1, TGFBR2, TGM2, TGS1, THBS1, THBS2, THRSP, THY1, TIE1, TIMP3, TJP2, TKT, TMBIM6, TMED2, TMPRSS2, TMPRSS6, TNC, TNFAIP3, TNFRSF10A, TNFRSF10D, TNFSF10, TNIK, TNPO1, TNS1, TOB1, TOB2, TOP1, TOX4, TP53, TPD52, TPD52L1, TPM1, TPM2, TPR, TRAF5, TRIB1, TRIM23, TRIM26, TTC3, TTPAL, UBD, UBE2G1, UGP2, URI1, UTRN, VCAN, VGLL4, VIM, VTI1A, VWF, WASF2, WASL, XIAP, XPO7, XRCC5, XRN2, YBX1, YME1L1, YRDC, YWHAB, YWHAE, YWHAZ, ZBTB16, ZBTB7A, ZEB1, ZFAND5, ZHX2, ZMYM2, ZNF24, ZNF518A, ZNF521

Column: pone.0018516.s001.xls-BCLC_stage_0_HCC-Protein2
Genes (683): ABAT, ABCD3, ABI2, ACAT2, ACLY, ACP1, ACTB, ACTR2, ADAM10, ADSS1, AFDN, AGA, AGFG1, AGTR1, AKAP13, AKT2, ALAD, ALB, ALDOB, ANAPC5, ANGPT1, ANGPTL1, ANKRD12, ANP32A, AP1S1, AP2A1, APLP2, APOA4, APOB, APOH, AQP1, ARF1, ARF4, ARHGAP21, ARHGAP5, ARID1B, ARNT, ASAP1, ASCL1, ASPA, ASS1, ATF3, ATF6, ATF7IP, ATG12, ATG5, ATL2, ATP1B1, ATP5MC3, ATP6V1A, ATR, ATXN1, AURKA, AVPR1A, AZGP1, B2M, B4GALT1, BACE2, BCHE, BCL2L1, BCL2L10, BCL2L11, BCL6, BHLHE40, BICD2, BNIP3, C1S, C8A, CA2, CADM1, CALD1, CALM1, CAMK2D, CARD8, CASP1, CASP4, CASP8, CAT, CBL, CBLB, CBX3, CCL19, CCL21, CCL5, CCNA2, CCNB1, CCND1, CD2, CD36, CD44, CD46, CD53, CD59, CD69, CD74, CD8A, CDC14B, CDC42, CDC42BPA, CDH1, CDK2, CDK6, CDKN2A, CDKN2C, CDKN3, CELF1, CENPF, CETP, CFL2, CFTR, CHD4, CHI3L1, CHML, CHN2, CIDEB, CLDN1, CLEC4G, CLEC4M, CLINT1, CLIP1, CLK4, CLU, CNDP1, CNOT7, COIL, COL12A1, COL14A1, COL1A1, COL1A2, COL3A1, COL4A1, COL4A2, COL4A3, COL5A1, COMT, COP1, COPA, COPS8, CPN1, CPSF1, CREM, CRKL, CRP, CSNK1A1, CSTA, CTH, CTNNA1, CTNNB1, CTSA, CTSB, CTSC, CXCL10, CXCL12, CXCL2, CXCL6, CXCL8, CXCR2, CXCR4, CYBB, CYCS, CYP1A1, CYP2C9, CYP51A1, DAB2, DAD1, DAZAP2, DBH, DBI, DCN, DCTD, DCUN1D1, DDX17, DDX24, DGKZ, DICER1, DLD, DLG1, DTNA, DUSP1, DUSP3, DUT, DVL3, EBAG9, EBF1, EEA1, EFNB2, EGFR, EGR1, EHMT2, EIF1AY, EIF2S3, EIF4E, EIF5A, ELP5, ENAH, ENO1, ENPEP, ENTR1, EP300, EPHA3, EPHA4, EPOR, ERBB3, ERG28, ESR1, ETS1, ETS2, EXOSC4, EXOSC6, EZR, F11, F13A1, F2RL1, F5, FAS, FBP1, FBXO8, FBXW11, FCGR2B, FCN1, FCN3, FDX1, FEZ1, FGF13, FGFR1, FGFR2, FKBP1A, FLAD1, FN1, FNTA, FNTB, FOS, FOXP1, FRMD4A, FUS, FYN, G6PC1, GABARAPL1, GAPDH, GART, GATM, GBP1, GCGR, GCHFR, GEM, GGA2, GHR, GLRX3, GLUD1, GLUD2, GLUL, GM2A, GNA13, GNAI3, GNAO1, GNAS, GNMT, GOLGA2, GOPC, GPD1, GPHN, GPX2, GRB10, GRIA3, GRK5, GSN, GSPT1, GSR, GSTM1, GSTM2, GSTM3, GSTM4, GSTZ1, GTF2I, GZMA, H2AX, HBA1, HBA2, HBB, HBD, HBG1, HBG2, HEBP2, HEY1, HGD, HGF, HIBADH, HIPK3, HLA-A, HLA-B, HLA-C, HLA-DPA1, HLA-DQA1, HLA-DQB1, HLA-F, HMGA1, HMOX1, HNRNPL, HNRNPU, HOMER1, HSD17B14, HSP90AB1, HSPA4, HSPD1, HSPG2, ICAM1, IFI16, IFI6, IFNAR1, IFNGR1, IGF1, IGF2, IGFBP3, IL13RA1, IL1B, IL1R1, IL23A, IL6R, IL6ST, IL7, INHBE, INSR, ISG15, ITCH, ITGA6, ITGAL, ITGB2, ITK, ITLN1, JAK1, KCNN2, KHDRBS1, KHK, KIF5B, KLF11, KLF13, KLHL20, KLRK1, KMT2A, KPNA2, KPNB1, KRAS, LAPTM5, LARP1, LCK, LCN2, LEF1, LEPR, LGALS3BP, LIFR, LIG4, LIMD1, LIMK2, LMNA, LPA, LY6E, MAD2L1, MAD2L2, MAFF, MAOA, MAP1B, MAP2, MAP2K1, MAP3K11, MAP3K13, MAPK1, MAPK14, MAPK1IP1L, MAPK8IP3, MAPKAPK2, MARCHF5, MARCKS, MASP1, MAX, MAZ, MBL2, MCL1, MCM4, MDH1, MDK, MED6, MEF2C, MEP1B, MET, MFN2, MGST1, MID1, MKNK1, MLH3, MLLT10, MMP2, MMP9, MPZL1, MS4A1, MSN, MTUS1, MUC20, MX1, MXD1, MYL9, MYO6, NAA15, NADK, NCOA2, NCOA3, NCOR1, NDC80, NECTIN2, NEDD4L, NEK1, NEK2, NFASC, NFAT5, NFIB, NIPBL, NOL3, NOTCH3, NPHP3, NR2F2, NRG1, NUDT21, NUMB, NUP153, OAT, OLFML3, OSBPL3, P4HB, PACSIN2, PAFAH1B1, PCBD1, PCBP2, PCSK6, PDCD2, PDCD4, PDCD6, PDGFA, PDGFRA, PDK4, PECAM1, PEX13, PEX5, PFN2, PGF, PHYKPL, PIGR, PIK3C2A, PIK3R3, PKP2, PLA2G2A, PLA2G4C, PLAGL1, PLAT, PLD1, PLG, PLXNA1, PNO1, POLR2E, PON1, PPARA, PPFIBP1, PPM1A, PPP2R1B, PPP2R5C, PPRC1, PRDX2, PRDX4, PRKAA1, PRKAB2, PRKAR1A, PRKAR2B, PRKD2, PRKDC, PRNP, PRPF40A, PRPS1, PRSS23, PSAP, PSEN1, PSMA3, PSMB7, PSMD7, PSME3, PSPC1, PSPH, PTEN, PTGS2, PTK2, PTMA, PTN, PTP4A1, PTPRC, PTPRF, PTS, PTTG1, PZP, QKI, RAB18, RAB1A, RAB27A, RAB2A, RAB5A, RAB6A, RACGAP1, RACK1, RALBP1, RALGDS, RANBP9, RAP2A, RASSF5, RBBP4, RBBP9, RDH5, RDX, RECQL, RELN, RHEB, RHOA, RHOB, RIOX2, RIT1, RPA3, RPS6KA2, RRAGC, RRAS2, RRBP1, RRM1, RRM2, RUNX1T1, S100A10, S100A12, S100A6, S100A8, S100A9, S100P, SAA4, SAV1, SCAF11, SCAMP1, SEC61A1, SEPTIN11, SEPTIN6, SEPTIN9, SERBP1, SERPINB9, SERPINE1, SF1, SF3A2, SFPQ, SH3KBP1, SHBG, SHC1, SKIC8, SKIL, SKP1, SLC12A2, SLC1A2, SMAD4, SMAD5, SMARCA2, SMARCA4, SMARCC1, SMC3, SMURF2, SNAP23, SNTB1, SNTB2, SOCS2, SOCS3, SOCS6, SOD2, SON, SOS1, SOX13, SOX6, SOX9, SPAG9, SPARC, SPARCL1, SPEN, SPP1, SPSB1, SPTAN1, SPTBN1, SQSTM1, SREBF1, SRPK2, SRRM2, SRSF1, SRSF3, SS18, ST6GAL1, ST8SIA4, STAT1, STAT2, STAT5B, STK4, STOM, STRAP, STX16, SULT2A1, SYNJ2, SYT9, SYTL4, TACC1, TAF15, TAP1, TAP2, TASOR2, TBL1X, TBL1XR1, TCF4, TEAD1, TERF1, TF, TFB2M, TFG, TFPI, TFPI2, TFRC, TGFA, TGFB1, TGFB1I1, TGFBR1, TGFBR2, TGM2, TGOLN2, THBS1, THBS2, THRSP, THY1, TIE1, TIMP3, TJP2, TKT, TMBIM6, TMF1, TMPRSS2, TNFAIP3, TNFRSF10A, TNFRSF10B, TNFRSF10D, TNFSF10, TNIK, TNPO1, TNS1, TOB1, TOB2, TOP1, TOP2A, TP53, TPD52, TPD52L1, TPM1, TPM2, TRAF5, TRIM23, TRIM26, TRIM55, UBD, UBE2G1, UGP2, URI1, UTRN, VAMP3, VCAN, VIM, VWF, WASF2, WASL, XIAP, XRCC5, YBX1, YWHAB, YWHAE, YWHAZ, ZBTB16, ZBTB7A, ZC3H7B, ZFAND5, ZFHX3, ZFP91, ZHX2, ZWINT

Column: pone.0018516.s001.xls-BCLC_stage_A_HCC-Protein1
Genes (622): ABAT, ABCD3, ACAT2, ACLY, ACTN4, ADAM9, ADAMTS1, ADAMTS13, ADGRA3, ADH1A, ADRA1A, ADSS1, AGA, AGTR1, AJUBA, AKAP8L, AKAP9, ALB, ALCAM, ALDH2, ALDH3A1, ALDOB, ALOX5AP, AMIGO2, ANAPC5, ANGPT1, ANGPTL1, ANK3, ANKRD11, APLP2, APOA4, AQP1, AR, ARF1, ARHGDIA, ARHGEF11, ASAP1, ASCL1, ASPA, ASS1, ATF3, ATF6, ATOX1, ATR, ATXN1, ATXN3, AURKA, AXL, AZGP1, B2M, B4GALT1, BCHE, BCL2L1, BCL2L10, BGN, BHLHE40, BHMT, BIRC5, BRD7, BUB1, BUB3, C1R, C1S, C2, C7, C8A, C8B, CADM1, CALD1, CALM1, CALR, CAP2, CASP1, CASP4, CAT, CBFA2T2, CBX3, CCDC91, CCL19, CCL2, CCL20, CCL21, CCL23, CCL4, CCL5, CCNA2, CCNB1, CCNB2, CCND1, CCR1, CD1D, CD36, CD4, CD44, CD46, CD47, CD55, CD69, CD74, CD84, CDA, CDC20, CDC37L1, CDC42BPA, CDH1, CDK6, CDKN2A, CDKN2C, CDKN3, CENPF, CENPK, CEP152, CETP, CFHR4, CFTR, CHD4, CHD9, CHI3L1, CHN2, CIDEB, CKS2, CLDN1, CLEC4G, CLEC4M, CLIC4, CLK4, CLU, CNDP1, CNTN4, COL14A1, COL1A2, COL4A1, COL4A2, CPN1, CPSF1, CREM, CRLS1, CRP, CRYAA, CSNK1A1, CSTA, CTH, CTNNA1, CTNNB1, CTSA, CTSB, CTSC, CTSD, CTSS, CXCL1, CXCL10, CXCL12, CXCL2, CXCL8, CXCR2, CXCR4, DAB2, DACH1, DAO, DAZAP2, DBH, DCN, DCPS, DCTD, DDX24, DDX39A, DDX3Y, DEFB1, DGKZ, DIO1, DLG1, DLG5, DPP4, DPT, DTNA, DUSP1, DUT, DVL3, E2F3, ECM1, EEA1, EED, EFNB2, EGFR, EGR1, EGR2, EIF5, EIF5A, EMILIN1, ENAH, ENPEP, EP300, EPAS1, EPB41L3, EPCAM, EPHA3, EPOR, ERBB3, ESR1, ETS1, ETS2, EXOSC4, EZH2, EZR, F11, F11R, F5, FAS, FASN, FBLN1, FBP1, FBXO7, FBXW11, FCGR2B, FCN1, FCN2, FCN3, FEZ1, FGA, FGF13, FGFR4, FHL2, FLAD1, FLI1, FN1, FNBP1, FNBP4, FNTB, FOS, FOXP1, FPR1, FPR2, FUS, FXYD1, GADD45B, GART, GATM, GBP1, GCH1, GCHFR, GGA1, GHR, GLDC, GLS2, GLUD1, GLUD2, GLUL, GNA14, GNAI1, GNAO1, GNAS, GNMT, GOPC, GPC3, GPHN, GPLD1, GPX2, GRB10, GRHL1, GSTA4, GSTM1, GSTM2, GSTM3, GSTZ1, GZMA, H2AX, HBA1, HBA2, HBB, HBD, HBE1, HBG2, HEY1, HEY2, HGD, HGF, HGFAC, HGS, HIBADH, HIPK3, HLA-A, HLA-B, HLA-C, HLA-F, HMMR, HMOX1, HOMER1, HSD17B14, HSP90AB1, HSP90B1, HSPA1A, HSPA4, HSPD1, HTATIP2, ICAM1, ID1, IFI16, IFI27, IFIT3, IFITM1, IFNAR1, IFNGR1, IGF1, IGF2, IGFALS, IGFBP3, IL1B, IL1R1, IL1RAP, IL33R, IL6R, IL6ST, INHBE, INSR, IRAK1, ITCH, ITGA2, ITGA4, ITGA9, ITGB3BP, ITLN1, IVD, JAK1, JCHAIN, JUN, JUNB, KCNJ8, KCNN2, KHDRBS1, KHK, KIF11, KLF11, KLF13, KLF6, KLKB1, KMT2A, KPNA2, KPNB1, KRAS, LAPTM5, LCN2, LCP1, LCP2, LDLR, LEF1, LEPR, LGALS3BP, LILRB2, LMNA, LPA, LRG1, LUM, LY96, LYST, MAD2L1, MAOA, MAP2, MAP2K1, MAP3K13, MAPK1, MAPKAPK2, MARCKS, MASP1, MASP2, MATN2, MBL2, MCL1, MCM4, MCM5, MCM6, MCM7, MCM8, MDH1, MDK, MEP1B, MERTK, MET, MID1, MLLT10, MMRN1, MMUT, MNDA, MT1F, MT1G, MT2A, MTUS1, MX1, MYC, NAB1, NAP1L1, NBN, NBR1, NCOA2, NCOA3, NCOR1, NDC80, NDFIP2, NECTIN2, NEDD9, NEK2, NELFE, NFAT5, NFIC, NFIL3, NFIX, NIN, NOL3, NPHP3, NR1H4, NR1I2, NR1I3, NR5A2, NT5E, NUP62, OAT, OGT, OSMR, P4HA2, PAH, PBLD, PBX1, PCBP2, PCOLCE, PCSK6, PDCD2, PDCD4, PDCD6, PDGFA, PDGFRA, PDK4, PDLIM5, PDZK1, PEA15, PECAM1, PEX13, PFN2, PGGT1B, PHLDA1, PLA2G2A, PLA2G4C, PLAUR, PLD1, PLOD3, PON1, PPARA, PPFIBP1, PPOX, PPP2R1B, PRC1, PRDX4, PRELP, PRKAR2B, PRKCB, PRKD2, PRKDC, PRNP, PRPF40A, PRSS23, PSME3, PSPH, PTGS1, PTGS2, PTK2, PTPRC, PTPRM, PTTG1, RAB11FIP4, RAB27B, RAB8B, RACGAP1, RALBP1, RAP2A, RAPGEF2, RASSF5, RDH5, RECQL, RELN, RET, RGS4, RGS5, RORA, RPL5, RPS6KC1, RRM1, RTN4, S100A10, S100A12, S100A8, S100A9, S100P, SCAMP1, SEC61A1, SELE, SEPTIN4, SERPINE1, SERPINE2, SF1, SFRP1, SGO2, SH3KBP1, SH3RF1, SHBG, SHC1, SKAP2, SKP1, SLAMF7, SLC16A10, SLC1A2, SLC31A1, SLC4A4, SMAD4, SMAD5, SMARCA4, SMURF2, SNTB2, SNX4, SOCS2, SOCS3, SOD2, SOS1, SOX13, SOX6, SOX9, SPAG9, SPARCL1, SPEN, SPP1, SPTAN1, SQSTM1, SRGAP2, SRGN, SRSF11, SRSF3, SSBP1, SSX2IP, ST6GAL1, ST6GAL2, ST8SIA4, STAT1, STOM, STRAP, SULT1C2, SYNC, SYNJ2, SYNRG, SYT9, SYTL4, TACC1, TAF15, TAP1, TAP2, TAPBP, TASOR2, TAX1BP1, TBL1X, TBL1XR1, TBX3, TBXA2R, TCF3, TCF4, TCF7L2, TEK, TERF1, TES, TF, TFPI2, TFRC, TGFA, TGFBR1, TGM2, THBS1, THBS2, THRSP, THY1, TIAM1, TKT, TLE1, TLR3, TLR4, TMED2, TMPRSS6, TNFRSF10A, TNFRSF10D, TNFRSF11B, TNFSF10, TNFSF13B, TNIK, TNPO1, TOB2, TOP1, TPD52, TPD52L1, TPM1, TPM2, TPR, TRAF5, TRIB1, TRIM11, TRIM23, TRIM28, TRIP13, TRRAP, TTR, TYMS, UBD, UBE2C, UBQLN4, UBR5, UGP2, UHMK1, URI1, UTP25, VCAN, VWF, WASL, WHRN, XIAP, YWHAB, YWHAE, YWHAZ, ZBTB16, ZHX2
